Source: Rummagene, which extracts columns of genes from supplementary tables. Genes are given as human symbols even where the study used another organism, and not in the table's order.

Genes (5): C2, C3, C4A, C5, C6
Column: AMS-AD-9-183653.nxml-Table_I-CEAP_classification

Paper: PMC11155458
